Source: Rummagene, which extracts columns of genes from supplementary tables. Genes are given as human symbols even where the study used another organism, and not in the table's order.

Genes (9): CHRNA3 TUT1 AFAP1 CHRNA5 ITPK1 CHRNA4 DTWD1 SMG6 CCDC91
Column: 12864_2024_Article_10526.nxml-Table_3-Unnamed_4

Genes (22): MAMDC2 ITGA9 MPHOSPH9 MAT1A ABI1 WWTR1 MAP3K7CL ARHGEF3 RIN2 CCBE1 KMT5A AP5B1 SBNO1 GRM7 MGAM2 BMP5 TMEM117 FARS2 ACO1 ACTR2 SLIT3 ADGRB3
Column: 12864_2024_10526_MOESM1_ESM.xlsx-Table_S3-Unnamed_9

Genes (337): WWOX ANXA11 CFAP221 IL2RA RGS7BP FAM13A SCGB1A1 SYN2 ESRRG THSD4 CALD1 DLC1 OTULINL HLA-DQB1 PTCH1 NCALD ITGB8 ANTXR1 DNM2 FREM3 FRS2 ITGA8 NOL4L COL4A2 DSP COQ8B SLC35F3 BICD1 TENM4 ARHGEF28 TSPAN14 RIN3 QSER1 SH3PXD2A TWIST1 SGF29 AMPD3 RUNX2 BTBD1 CCDC91 FAM3C COL21A1 DMWD EEFSEC MECOM UBAC2 PIEZO1 TASP1 RASGEF1C SHH OTUD4 SUMF1 PROCR KANSL1 GTF2I BAG3 TSPAN3 DHX15 ERCC6L2 ADGRV1 APIP CAMK2D EML4 FAM184A HDLBP PKN2 CEP41 RBMS3 DTWD1 PLXNC1 ARHGEF38 NRP2 MAML2 RGS20 FLOT1 SLC10A7 ZFPM2 ZSCAN12 LTBR CFDP1 AFAP1L1 C5orf52 GNA12 PHF13 EFCAB5 SLC30A10 WDR20 RSRC1 RBMS1 MFSD1 HMCN1 CHRNB4 KCNQ5 SLMAP LTBP4 TAFA2 MED24 MTCL1 CASZ1 CHRNA5 FGD6 PDZD2 SLC1A2 RNF220 SCARA5 ACAD10 TRIM26 EHMT2 DPYD TTC23 MICU3 DMRT2 NOVA1 CRACR2B HDAC9 NEBL FBLN2 SFTPD CYP2B6 TNS1 CRIM1 BOC HDAC7 TSHZ3 ABCA3 ALDH2 PPARGC1B MICAL3 NDUFA10 RUNX3 RANBP10 AMZ1 GNG2 BTN2A1 PPP2R1B ARHGEF17 RNF150 VWA7 FOXP1 AGER HSPA4 RREB1 PSORS1C1 L3MBTL3 SPATS2L CDC123 ADAMTSL3 RSPH6A ADRB2 SMIM33 DOT1L GYPE HSF2BP TM9SF4 LRMDA FTO CTTN INTS12 MFAP2 POFUT1 TCF7L2 ZKSCAN1 H1-5 BCAS3 FRMD4A RERE VEGFC BMP6 TMEM254 ASTN2 ATF6B FLT1 GAB2 EYA1 TCF7L1 HYKK ERC2 VARS2 CSMD1 HYDIN PIBF1 COL6A3 KPNA3 OTUD7B XKR9 C15orf40 ADARB2 NPNT TSEN54 AKAP6 AFF3 MAP3K20 ARHGAP42 PPP1R12B SMTN DNER NTM KIF1B RAF1 CACNA1D LINGO2 PPP1R3B VGLL4 FGFR3 TGFB2 D2HGDH UBE2Q1 EHBP1 MAML3 NSMCE2 ELOVL4 TESK2 CHRNA4 SYN3 PRDM11 KAZN PCM1 MYH9 BTC MFHAS1 RBFOX1 WNT7A ADAM33 GATA6 COMMD10 PELI2 STN1 GJA1 TLE1 ADGRG6 DOCK10 DNAH5 ARMC2 SERTAD2 MTHFSD EIF3E FPR1 SMAD3 GABBR1 RARB TET2 KCNS3 PPP4R4 RRP15 HLA-DQA1 ITPK1 C1GALT1 ABLIM3 NPAS3 TNPO1 TOP2B MYPN CDH18 RBFOX3 MRC2 HMGA2 LMX1B JAKMIP3 BMP4 PROX2 CHRNA3 RALGPS2 ITGA1 DGKB SCLT1 DLG2 ATP2C2 DENND2D GATA5 AFAP1 SCARF2 CDH2 TMEM219 SSH2 CAPZB ADAMTSL1 RFX6 FZD3 SLC14A2 RASGRP3 SRGAP2 SMG6 CC2D2A HERC1 TNRC6A CERS6 MPHOSPH9 BNC2 PLB1 KCNJ3 ADAM19 TCF19 SH3GL3 AEBP2 RAD51B MN1 WDR64 SDC2 ZBTB38 GLB1 CDH11 PPP1R18 ZDHHC18 FNDC3B IREB2 HTR4 FAM227B TEKT5 P2RX7 SMPD3 TRIM15 KIF13A COL8A1 PRDM15 TUT1 CYS1 BCL9 TBX1 ATL1 THRA RERG IL17RD CAMK2G MTMR11 MEGF6 ATXN3 GLIS3 FGF18 MIGA1 FBXO38 ADCY5 FRAS1 GSDMB DNMT3A KLF12 OR2B2 SYNPO2L
Column: 12864_2024_10526_MOESM1_ESM.xlsx-Table_S4-Unnamed_9; 12864_2024_10526_MOESM1_ESM.xlsx-Table_S5-Unnamed_9

Paper: PMC11184693
